Paper: PMC7428836
Gene lists read by software from the paper's tables and supplementary files (Rummagene). Names were converted to human gene symbols, whatever the organism studied; row order is not kept.

Column: v1.xml-Table_2-Gene
Genes (17): SATB2, ANKRD11, RAB39B, DYRK1A, SETBP1, MECP2, SYNGAP1, GRIN2B, TRIO, ARID1B, OPHN1, MED13L, CASK, EHMT1, ATRX, GRIA3, SHANK3

Column: v1.xml-Table_3-Gene
Genes (15): PTEN, CNTNAP2, CHD8, FOXP1, PHF8, GRIN2B, ANKRD11, SCN2A, GAD1, SHANK2, ATRX, AR, CREBBP, DEAF1, KATNAL2
